Paper: PMC13754610
Gene lists read by software from the paper's tables and supplementary files (Rummagene). Names were converted to human gene symbols, whatever the organism studied; row order is not kept.

Column: 41586_2026_11182_MOESM5_ESM.xlsx-Summary_protein_IDs-Gene
Genes (598): RNH1 DAP3 RPS3 ETFA POLDIP2 MAP3K20 RYR2 AFG3L2 TIMM50 PTPN1 LARS1 ADPRHL1 PSMC4 PRDX3 CAT NFS1 SNTA1 GJA1 ATAD1 ALDH9A1 GAPDH PSMD12 PLIN4 GARS1 DECR1 CRYZ ACSS1 NDUFA9 CASQ2 ECI2 UQCRB EPM2A HLA-A WARS2 KRT78 ATP5F1A KRT16 IVD GRHPR MCCC2 SUCLA2 IDH3B PYGL PSMD3 KRT3 DDX39B NDRG4 TOMM40 TSLIG3A CSN1S1 DYNC1H1 AP3B1 OGDH PON1 EIF3F ABCB7 ACO2 INPP4B NDUFS2 AZGP1 COQ8A TMX3 SLC25A6 VWA8 EIF4A1 UFL1 DHCR7 RCC1L FASTKD4 STOML2 ENO3 MAGED1 LGALS7 MT-ND5 HHATL MDH2 GYS1 MTHFD2L SCFD1 F13A1 MRPS27 HACL2 SERPINA1 CAMK2B MAOB SLC16A1 EEF2 PDK4 ATP5PO DCN MYH13 COL6A3 RUVBL2 BCAT2 MAP2K1 TRABD FN3K HSPA1A CKB EHD4 JUP PSMD11 MYO1C ACADSB CDH2 MYH1 CRAT ALDH2 CDS2 PCBP1 NLRX1 ACAA2 SLC16A7 AHNAK FAF2 DNAJA2 TPM3 EEF1A2 DNAJB11 IARS1 MT-ND4 PKM CDC37 FERMT2 IDH3A BGN SLC25A12 GUF1 SLC27A6 DCD FLG2 BSG ALDH6A1 PDHB AIFM1 DES PDLIM5 CAPZA2 ATXN10 SBSN PDK2 KRT73 TTN HSPA9 ACTR3 GPAT3 CUL4B MTCH1 LARS2 HSDL1 ADSS1 TUBA8 ADH5 CYC1 TUBA1B KRT14 CAVIN1 CLPX PDK3 AIFM2 PRDX1 CAPN2 ANXA7 HSPB1 LMAN1 UQCRC2 HADH PDP1 CRYAB MYH6 BLMH CSTA CARS2 ATP2A2 TPX2 CCT8 VCP MPC2 SGCA ANXA1 TUBB3 PDIA6 TMEM126A PARVB EDDM3B COQ9 ATP5PB FLOT1 CS HADHA IMMT ASPN CALML5 ERLIN2 ILK LPCAT4 SERPINB12 TUBB2A MUL1 SUCLG1 PGM1 ATP1B1 KRT5 ACSL1 CCT6A KRT4 SLC8A1 KRT6C ADCK5 PIGK ECH1 EARS2 COPA MYH7 MFGE8 NCLN COL6A2 PSMC3 KRT36 ATP1A1 FGG LANCL1 RDH13 CDSN GNA11 OXA1L TMEM143 MYOM1 L2HGDH SLC25A23 TRMT10C GNA13 ATP6V0D1 CUL5 KRT2 BCKDHA EXOG TAMM41 VDAC3 TGFBR1 ACADM PFKP IGLL5 ALDH4A1 PRELP TNNT2 ACTC1 LMCD1 STT3A HSP90B1 DNAJA4 ABAT SLC4A1 FAM120A VPS35 LDHD NUDT19 CNP SPINK4 ALDOA KIF5A ALDH1A2 CASP14 DSP SLC25A3 GFM1 ARG1 ACTA1 DARS1 TBL2 SLC25A31 HDHD5 SCCPDH PRKAR1A TFRC GSN HBD DGLUCY COPS2 SGCD DLST ACOT9 CAPZA1 AMPD2 NNT DLD CANX GATD3 HARS2 OPA1 AIMP1 TUBB6 CLU MAOA FECH UBC CPT1B TAPT1 HSP90AA1 HSD17B4 DSC1 TRMU WDR1 SLC25A24 KRT10 PARS2 CPOX KRT77 ATP2A3 CKM UNC45B NDUFS3 MCCC1 PRKAG2 TUFM ABHD16A ADH1B ADAP2 TMT1A HRC ITIH2 ACADVL RPSA CAND2 PEBP1 PPM1F MAP2K2 NDRG2 MYH2 HIBCH ASAH1 ACADS LRPPRC ANXA2 HSPD1 TPM1 DNAJC11 NCEH1 TUBB1 EHD3 MYZAP RPS15A ACTR2 FLOT2 SETD1B DDX6 BCKDK MRPL37 CCDC47 HYOU1 MYH4 TUBB GK SUCLG2 SLMAP ATP5F1B MYH3 PKP1 APOOL EIF4A2 ATP2B1 C3 PPM1K SHC3 MTFMT FARS2 GLUD1 NDUFS1 VDAC1 ABCB10 BDH1 RHOT1 TRAP1 KRT9 PRH1 NPEPPS ABCA8 DARS2 RYR1 KRT6A ALB FCN2 C9 ACTR1A MLYCD PSMC5 GNAI2 COQ5 PSMD7 ACAD9 IMPDH2 DHODH UGP2 PPP2CB FLG CKMT1A DDX1 TPP1 ANK1 YARS2 GPI CYB5R3 TUBB4B CDH13 ITGA7 IARS2 RRAGC IQGAP1 ARHGAP1 SQOR SLC27A1 MGST3 RDX SRL DNAJA1 LAP3 CPVL NLRP11 GNAS AQP1 LDB3 KRT84 MT-CO1 DNAJA3 CHCHD3 VAT1 ERP44 IDH2 ETFB AFG1L HSDL2 NUDC S100A9 STT3B ACAD8 TRIM21 PRKAG1 SPTY2D1 CYB5R1 COASY IDH3G HACD3 MRPS35 ECSIT ECHS1 COL6A1 ACTN2 TMLHE AP3M1 CDC42BPB FOXRED1 VTN PYGM CRYM GOT2 EIF3E DYNC1LI1 PSMD6 GCAT ABCB8 GLS COXFA4 MMAA PFKM UQCRC1 SLC25A5 DLAT CAPN1 HSP90AB1 MTIF2 AHSA1 SLC30A9 PREB ALDOC GPD1L SPG7 ALDH1B1 DMBT1 ATP1A2 FGA SLC25A4 PGK1 ACTR1B PRPH MRPS9 KRT13 HSPA8 PLS3 TMEM43 SERPINH1 TNS1 CISD1 TGM3 MFN2 ATAD3B GDI2 PHGDH PFKL RTN4IP1 ATAD3A PDHX PPP2R1A FH ANXA11 PYGB ROS1 ABCD3 ATP1A3 MYLK3 MTCH2 ETFDH ADHFE1 PACSIN3 SLC25A46 EEFSEC PSMC2 RARS1 AMY1A TCP1 ATP5F1C PHB2 LTF CCT7 AGK PDK1 HADHB RRAS VDAC2 NAMPT CSNK2A3 ACAT1 AK1 COQ6 ACTN1 ENO1 GOT1 DOP1B OXCT1 FBLN5 GANAB SLC25A11 ACOT2 CTSD HP ARMCX1 KRT17 KRT27 EHD1 DSG1 SLC2A1 SAMM50 OPLAH MRPS22 KRT34 BCS1L PDHA1 CAND1 MT-CO2 POTEI YME1L1 NIBAN1 EHD2 XPO1 RAB21 EIF4A3 SLC2A4 DTNA ANXA6 MBOAT7 NDUFA10 PTGR3 VIM CCT3 POTEE DDOST SMYD1 HRNR TUBA4A SGCB PAFAH1B1 TIMM44 TINAGL1 KRT1 TXN RHOT2 GCDH NDUFV1 D2HGDH LONP1 HSPA5 HK1 CKMT2 RTCA SERPINB6 DMD PRKAA1 COPS4 ACTG1

Column: 41586_2026_11182_MOESM5_ESM.xlsx-MITO_peptide_ID-Gene
Genes (49): VPS35 ATAD1 MT-CO2 MT-CO1 TOMM40 MT-ND4 MTFMT MAOA BCKDK ACADSB UQCRC1 AFG3L2 GOT2 RHOT2 COXFA4 MAOB MUL1 CYB5R1 ABCB10 GCDH ACAD8 ADCK5 GUF1 OXCT1 UQCRB NLRX1 PARS2 IARS2 SUCLG1 ACAA2 HSDL2 ACOT9 CDS2 NDUFS3 MRPS35 TUFM MFN2 CISD1 ARMCX1 PDK4 MT-ND5 CKMT2 ECH1 SLC25A12 ECHS1 TAMM41 HSDL1 SQOR NUDT19
